Paper: PMC10581002
Gene lists read by software from the paper's tables and supplementary files (Rummagene). Names were converted to human gene symbols, whatever the organism studied; row order is not kept.

Column: iai.00108-23-s0003.docx-0-Gene
Caption: genes were significantly over-represented (fisher-test, P < 0.05) among those differentially expressed following challenge (**Fig. S1**)  iai.00108-23-s0003.docxFigures S1 to S4 and Table S1  Click here for additional data file
Genes (10): TTC14, ZRANB2, ERO1B, RBM39, TIA1, ZNF224, N4BP2L2, PRP4K, ZNF207, TIAL1
